Paper: PMC7523604
Source: Rummagene, which extracts columns of genes from supplementary tables. Genes are given as human symbols even where the study used another organism, and not in the table's order.

Column: AJA-22-472.nxml--Primer_pairs_5_3
Caption: **Supplementary Table 2**  Primers used for quantitative reverse transcription polymerase chain reactionTarget genesβ-ActinTNF-αIL-6IL-1βMCP-1MCP-5CCL3CXCL10CCL17CCL22
Genes (6): CCL17, CCL2, CCL22, CCL3, CXCL10, IL6
